Source: Rummagene, which extracts columns of genes from supplementary tables. Genes are given as human symbols even where the study used another organism, and not in the table's order.

Genes (13): NKX2-1 ABCA3 SFTPB FLNA COPA FOXF1 SFTPC TBX4 CSF2RA GATA2 CSF2RB SLC7A7 SMOC1
Column: PPUL-60-0-s001.docx-0-

Paper: PMC11960725
